Gene lists read by software from the paper's tables and supplementary files (Rummagene). Names were converted to human gene symbols, whatever the organism studied; row order is not kept.

Genes (16): DYNC1H1, UBR7, VTI1B, EIF2S1, CINP, DRAXIN, EIF5, RTL1, PPP2R3C, BAG5, COA8, PPP4R3A, SLC39A9, ATP5MJ, PSMC1, AREL1
Column: 41598_2024_58870_MOESM1_ESM.docx-1-Gene

Paper: PMC11014907
